Paper: PMC7858176
Source: Rummagene, which extracts columns of genes from supplementary tables. Genes are given as human symbols even where the study used another organism, and not in the table's order.

Column: main.nxml--Gene
Caption: Sangon Biotechnology (Shanghai, China) in accordance with the sequences described in GenBank, listed in **Table 2**  The primer sequences used for real-time quantitative PCR analysisNrf2HMOX1NQO1SODCATGPxGAPDH
Genes (5): CAT GAPDH HMOX1 NQO1 SOD1
